Paper: PMC6883077 (part 4 of 10)
Source: Rummagene, which extracts columns of genes from supplementary tables. Genes are given as human symbols even where the study used another organism, and not in the table's order.

Column: 41467_2019_12713_MOESM6_ESM.xlsx-flat_sets_of_top_genes-Unnamed_21
Caption: GE dataset of human DLBCL samples available at time of this analysis with 498 patients**3**  Supplementary Data 3
Genes (118): ACTA1, ACTC1, ACTN2, AGK, ALG1, AMPD1, ANKRD1, ATP1A2, ATP2C1, B3GLCT, BCAP29, BNIP2, BPNT2, C10orf88, C5orf24, CA13, CA3, CBX3, CENPF, CEP128, CEP57L1, CFL2, CLEC2D, CMYA5, CNPY4, CRYAB, CSRP3, DENND5B, DNAJB12, DNAJC16, DRC8, EIF3M, FAM177A1, FHL1, FLNC, FLVCR1, GATAD1, GATC, GCNA, GTF2A2, GTPBP8, HIC2, HSPB6, KATNBL1, KHDC4, KLHL41, KLHL8, LDB3, LRP8, LRRC69, MB, MFAP5, MMRN2, MTBP, MTERF3, MYBPC1, MYH1, MYH2, MYL1, MYL2, MYOT, NAPG, NEB, NRAP, NT5C2, NUCKS1, NUFIP2, NUP107, NUP133, NUP205, PARG, PDE5A, PKIA, POLR1G, POLR3A, PON2, PRP4K, PSMA2, PSMC2, PTGR3, RBAK, RBIS, RBM24, RBM34, RNF170, SLC5A3, SLC6A16, SLK, SLN, SMPX, SOS1, SUMO3, SURF4, SYNM, SYNPO2, TAX1BP1, THAP1, TMTC3, TNNT1, TPM1, TPM2, TPM3, TRDN, TSHZ2, TTK, TTN, UAP1, UCHL5, USP30, VKORC1L1, VPS72, VTI1A, WASL, WDHD1, XIRP2, XTBD1, YWHAH, ZBTB40

Column: 41467_2019_12713_MOESM6_ESM.xlsx-flat_sets_of_top_genes-Unnamed_22
Caption: GE dataset of human DLBCL samples available at time of this analysis with 498 patients**3**  Supplementary Data 3
Genes (59): ACAA2, B3GNT7, BAMBI, BTF3, CCNI, CD82, CDKN1C, COL1A1, CPXM1, CYP2C9, EEF1G, EML3, FAHD2A, FAM174B, FBXO39, GIT1, GLI2, GLP1R, GOLIM4, GPT, HLX, IDUA, ITGA8, KRT9, LAPTM5, MAPK8IP3, MTHFS, NHSL3, PDLIM7, PLEKHG5, PRRC2A, RABEP2, RASL10B, RASSF4, RCOR1, RPL10A, RPL17, RPL29, RPL3, RPL4, RPL9, RPS3A, RPS6KB2, SARDH, SCIN, SIVA1, SLC35F3, SLC66A2, SMCR8, SNX3, TNFRSF14, TP53BP1, TPMT, TRIM31, TYMP, UBAP1L, UPF1, WNT7B, ZFP36L2

Column: 41467_2019_12713_MOESM6_ESM.xlsx-flat_sets_of_top_genes-Unnamed_24
Caption: GE dataset of human DLBCL samples available at time of this analysis with 498 patients**3**  Supplementary Data 3
Genes (20): AFF3, BANK1, BCL11A, BCL2L10, CD24, CD44, CD47, ENPP2, FOXP1, GPR183, IL16, IL2RA, ITGA2B, JADE3, MORC3, MPEG1, SESN3, STAT3, TNFAIP8, TTC39C

Column: 41467_2019_12713_MOESM6_ESM.xlsx-flat_sets_of_top_genes-Unnamed_25
Caption: GE dataset of human DLBCL samples available at time of this analysis with 498 patients**3**  Supplementary Data 3
Genes (136): ACTB, AEBP1, ARPC5L, AURKAIP1, BRD4, CCDC59, COX4I1, DYNC1H1, EEF1A1, EEF1B2, EEF1D, EEF1G, EIF3E, EIF3F, EIF3H, EIF3K, EIF3L, EIF4B, ELOB, FAU, G3BP2, GAPDH, GOLGB1, GTF3A, H3-3A, HINT1, HSPA8, LDHB, MLXIP, MYC, MYL6, NAA10, NACA, NDUFAF8, NDUFS6, NME2, NONO, NOP53, NPM1, NUDC, OST4, PABPC1, PABPC3, PRELID1, PTMA, RBIS, REX1BD, RHOA, RPL10, RPL10A, RPL11, RPL12, RPL13, RPL13A, RPL14, RPL15, RPL17, RPL18, RPL18A, RPL19, RPL21, RPL22, RPL23, RPL23A, RPL24, RPL27, RPL27A, RPL28, RPL29, RPL3, RPL30, RPL31, RPL32, RPL34, RPL35, RPL35A, RPL36, RPL36A, RPL36AL, RPL37, RPL37A, RPL38, RPL39, RPL4, RPL41, RPL6, RPL7, RPL7A, RPL8, RPL9, RPLP0, RPLP1, RPLP2, RPS10, RPS11, RPS12, RPS13, RPS14, RPS15, RPS15A, RPS16, RPS17, RPS18, RPS19, RPS2, RPS20, RPS21, RPS23, RPS24, RPS25, RPS26, RPS27, RPS27A, RPS29, RPS3, RPS3A, RPS4X, RPS6, RPS7, RPS8, RPS9, RPSA, SIGIRR, SLC25A5, SLIRP, SNRNP70, SON, STAT6, TCF3, TMSB10, TPT1, TSR3, UBA1, UBA52, YBX1, ZNG1A

Column: 41467_2019_12713_MOESM6_ESM.xlsx-flat_sets_of_top_genes-Unnamed_26
Caption: GE dataset of human DLBCL samples available at time of this analysis with 498 patients**3**  Supplementary Data 3
Genes (17): ANKAR, CALR, DENND1B, EBF3, FBXW12, FNBP4, HPS3, IL13, KLHL20, PHF1, PRKAR1A, QNG1, RAB12, SCLT1, TRIM65, UBA6, ZNF445

Column: 41467_2019_12713_MOESM6_ESM.xlsx-flat_sets_of_top_genes-Unnamed_27
Caption: GE dataset of human DLBCL samples available at time of this analysis with 498 patients**3**  Supplementary Data 3
Genes (15): ADH1B, CA1, CD36, CXCR2, FAXDC2, HBA1, HBB, HBD, HBG1, HBM, NR2F2, PDK4, PPBP, SLC25A37, TM4SF18

Column: 41467_2019_12713_MOESM6_ESM.xlsx-flat_sets_of_top_genes-Unnamed_28
Caption: GE dataset of human DLBCL samples available at time of this analysis with 498 patients**3**  Supplementary Data 3
Genes (41): APOBEC3A, APOL6, CMPK2, CXCL11, DDX60, DDX60L, EIF2AK2, EPSTI1, HERC5, HERC6, IFI44, IFI44L, IFI6, IFIH1, IFIT1, IFIT2, IFIT3, IFIT5, IFITM1, LIPA, MX1, MX2, OAS1, OAS2, OAS3, PARP14, PARP9, PLSCR1, RIGI, RSAD2, SAMD9, SAMD9L, SIGLEC1, SP110, SPATS2L, STAT1, STAT2, TLR7, TNFSF13B, USP18, XAF1

Column: 41467_2019_12713_MOESM6_ESM.xlsx-flat_sets_of_top_genes-Unnamed_29
Caption: GE dataset of human DLBCL samples available at time of this analysis with 498 patients**3**  Supplementary Data 3
Genes (142): ACSM2A, ADAM15, ADH6, AKNAD1, AKR1C1, ANKRD53, ANXA2R, APC2, ARHGAP33, ARX, ATP11A, ATP2B3, ATP6V1B1, BIN2, BIRC7, BLTP3A, C21orf58, C5orf63, CA4, CACNA1A, CACNA1G, CACNG4, CDIP1, CHPF2, COMMD5, CRIPTO, CST11, CST9, CYP4A11, DAB1, DAB2IP, DCAF4L2, DDAH2, DEFB124, DIPK2A, DLX1, DUSP21, EPB42, ESPNL, ESS2, EXOG, EXOSC4, FAM131A, FFAR1, FGD2, FLOT1, GAGE1, GAGE4, GAS2L3, GLYAT, GOLGA6L1, GPRC5B, GSTT4, GYPB, H1-8, HR, HTR7, IFIT3, ISYNA1, ITGA9, ITGB4, ITPK1, ITPKA, KIR2DL1, KIR2DL2, KIR2DL4, KIR2DS1, KIR2DS5, KIR3DL1, KIR3DL2, KIR3DL3, KLHL4, KLK3, KRTAP1-3, LELP1, LEP, LRRC8C, LYNX1, MAGIX, MAP1A, MBD6, MEGF11, MEIOC, MESP2, MLKL, MORN3, MUC12, MUC4, MUC5AC, MUC5B, MUC7, NHSL3, NKAIN4, NTF3, OPRPN, OR1F1, OR51I1, OSBPL5, PDZD4, PGA5, PGLYRP1, PRDM11, PRDM7, PRLR, PRODH2, RAB40B, RAG1, RASEF, RRP1, S1PR5, SART1, SDSL, SERPINB6, SIX3, SLC26A1, SLC34A1, SLX9, SMR3A, SMR3B, SNX8, SPTLC3, SQSTM1, SRRM1, SSX2, STAB1, SYT5, SYT7, TAAR5, TAL1, TBXA2R, THRSP, TMEM108, TSPEAR, TTC38, TTLL10, TTLL3, UBE2QL1, UCN2, WDR83, WSB1, ZNF169, ZNF44

Column: 41467_2019_12713_MOESM6_ESM.xlsx-flat_sets_of_top_genes-Unnamed_30
Caption: GE dataset of human DLBCL samples available at time of this analysis with 498 patients**3**  Supplementary Data 3
Genes (18): CAMK2D, CCDC6, DYNLT3, EEF2, EIF2AK2, IPO7, MYSM1, RAB10, SKIC3, SLC16A7, SLC25A36, TMEM106B, TMEM170A, TRPM7, UGDH, ZCCHC7, ZFAND6, ZNF326

Column: 41467_2019_12713_MOESM6_ESM.xlsx-flat_sets_of_top_genes-Unnamed_31
Caption: GE dataset of human DLBCL samples available at time of this analysis with 498 patients**3**  Supplementary Data 3
Genes (51): ACTR2, AP1S2, ATP11C, ATP6AP2, B3GNT2, BCAS1, BCL11A, CCAR1, CCL17, CCT4, CD40, CD83, COMMD1, CREM, CT45A3, CTAG1B, CTPS2, DENND4A, DYNC2H1, EPB41L4B, FNBP1, FYTTD1, HMGB3, HYLS1, KIF26B, MAGEA9, MTCL2, NUP62CL, PAPOLG, PBX4, PELI1, PEX13, PTP4A3, PUS10, RAB1A, REL, RRAS2, SANBR, SBNO1, SERTAD2, SWAP70, TNPO1, UHRF1, UMODL1, USP34, WEE1, XPO1, ZCCHC7, ZFHX3, ZNF711, ZNF786

Column: 41467_2019_12713_MOESM6_ESM.xlsx-flat_sets_of_top_genes-Unnamed_32
Caption: GE dataset of human DLBCL samples available at time of this analysis with 498 patients**3**  Supplementary Data 3
Genes (81): BANK1, BCAS1, BIRC3, BPNT1, CCNA2, CD44, CDC50A, CDT1, CRTAP, CSE1L, CYRIA, DEF8, DEGS1, DENND3, DNMT1, DRC10, DUSP4, EEPD1, ELK3, FBXO11, FSCN1, GAL3ST4, GAS7, GLRX, GMNN, HIP1R, HS3ST3A1, IER2, IFI30, IL12RB1, KLC2, KLHL5, LPXN, LTB, MACF1, MGAT4A, MPRIP, MSN, NAP1L1, NDUFB2, NIBAN2, OLA1, PARP1, PBX4, PCLAF, PDE4D, PDK3, PDXK, PFKFB3, PGM2, PIN4, PITPNC1, PLEKHF2, PPP1R18, PREX1, PTAFR, RBBP8NL, RNF19B, RSU1, S1PR2, SAMHD1, SAP30, SHB, SKA2, SLC10A3, SLC1A1, SMARCA4, SOCS3, SPRYD3, SSBP2, SSBP3, STAC3, SUMO1, TBC1D4, TBCA, TNIP2, TTC7A, UHRF1, ZC3H12D, ZMIZ1, ZYX

Column: 41467_2019_12713_MOESM6_ESM.xlsx-flat_sets_of_top_genes-Unnamed_33
Caption: GE dataset of human DLBCL samples available at time of this analysis with 498 patients**3**  Supplementary Data 3
Genes (239): ABCA6, ABCA9, ABHD10, ADAMTS6, ADRB2, ADTRP, ALDH5A1, AMY2B, ANGPTL1, ANKRD10, AP1S3, ARHGAP17, ARHGAP24, ARK2N, ARMC8, ATP11B, ATP5F1A, ATP8B1, ATP9B, BBIP1, BCL2, BLNK, BMF, BMPR2, BSPRY, BTBD19, BTLA, C1GALT1, C3orf52, C8orf33, CAMK1D, CAMK2D, CAPN7, CBLB, CCDC191, CCDC50, CCDC88A, CCND2, CCNL1, CD72, CDC42SE2, CDKL1, CEACAM21, CHD2, CLEC2D, CLINT1, CNPY3, CNTNAP1, COL4A5, COMMD10, CREB3L2, DCAF17, DNAH11, DNAJC13, DOCK10, DPP7, DSTN, E2F5, EFCAB13, ELP2, ENDOV, ESCO1, FCRL2, FCRL5, FOXP1, FUBP1, GAB1, GABRB2, GATM, GOLGA8A, GPM6A, GPX7, GSAP, H2AC6, HACD1, HAUS1, HDHD2, HIVEP1, HSP90B1, IGF2BP3, IGLL5, IKZF1, INPP5F, IQGAP2, IRF4, KCNA3, KIAA1217, KLHL14, LAX1, LEF1, LENG8, LILRA4, LMAN1, LRRC34, MAN1A1, MBD1, MBD4, MCOLN2, METTL8, MEX3C, MFN1, MPEG1, MRPS25, MTDH, MTURN, MYNN, NAMPT, NASP, NFATC1, NFKBID, NFKBIZ, NGLY1, NIBAN3, NOL4, NPHP3, NR2C2, NSUN4, OAS1, OGT, OSBPL11, OXR1, PAK2, PARP15, PARP4, PDCD4, PDCL3, PDE4B, PELI1, PFKFB2, PGGHG, PHC3, PI4K2B, PIAS2, PIM1, PLAGL1, PLBD1, PLCL2, PMAIP1, POLI, PPP1R2, PRKCB, PTGR3, PTHLH, PTPN2, PYGO1, RAB15, RAB30, RAP1GDS1, RASA4, RASGRF1, RELCH, RHEX, RNASET2, RNF138, RNPC3, RP9, RPL17, RTTN, SEC61B, SH2D3C, SH3BP5, SHOC2, SIGLEC6, SKIL, SLA, SLC25A36, SLC2A13, SLC30A9, SLC38A1, SLC38A4, SLC9A1, SLC9A7, SMAD4, SMCHD1, SOX11, SPIB, SPTBN1, SREK1, SRP72, SSX2IP, ST6GAL1, STAMBPL1, STT3B, SYNC, TBL1XR1, TCF4, TCL1A, TENT5C, TFG, TGIF1, TLK1, TMEM154, TMEM243, TMEM268, TMX3, TOP6BL, TRAPPC8, TRIM13, TUT4, UBE2W, UGCG, USO1, USPL1, VOPP1, VPS13C, WDFY1, WDR11, WDR6, WNT3, ZBED6, ZBTB34, ZC3H11A, ZDHHC21, ZFYVE26, ZIK1, ZMYM6, ZNF10, ZNF107, ZNF138, ZNF177, ZNF19, ZNF24, ZNF256, ZNF26, ZNF266, ZNF275, ZNF397, ZNF532, ZNF549, ZNF550, ZNF571, ZNF606, ZNF614, ZNF644, ZNF800, ZNF814, ZNF83, ZRANB2, ZSCAN30

Column: 41467_2019_12713_MOESM6_ESM.xlsx-flat_sets_of_top_genes-Unnamed_34
Caption: GE dataset of human DLBCL samples available at time of this analysis with 498 patients**3**  Supplementary Data 3
Genes (442): ABCC6, ABCE1, ADCY3, AHCY, AK2, ALYREF, ANKLE1, ANKRD13D, ANKRD37, ANLN, ANP32A, ANP32E, AP2A1, ARHGAP11A, ASF1B, ASPM, ATAD2, ATAD3A, ATF5, ATIC, ATP1B3, ATP2A1, ATP5MF, ATP5PB, AUNIP, AURKA, B4GALNT4, BCAT1, BCORL1, BIRC5, BLM, BORA, BUB1, BUB1B, BUB3, BUD13, BUD23, BYSL, C18orf54, C9orf40, CACYBP, CANX, CBX2, CCDC150, CCNA2, CCNB1, CCNB2, CCNE1, CCNY, CCT5, CCT8, CDC123, CDC20, CDC25A, CDC6, CDCA2, CDCA3, CDCA7, CDK1, CDK6, CDKN3, CENPA, CENPF, CENPH, CENPU, CENPW, CEP55, CFAP298, CHAF1A, CHCHD3, CHEK1, CIMIP2A, CISD1, CKS1B, CKS2, CLEC16A, CLTA, CMC2, CMSS1, COL5A1, COX5A, CSE1L, CTPS1, CYCS, DARS1, DAZAP1, DCUN1D5, DDIAS, DDT, DDX11, DDX21, DEPDC1, DEPDC1B, DFFA, DHFR, DHX37, DHX9, DIAPH3, DKC1, DNAJA1, DSCC1, DTL, DTYMK, DUT, E2F1, E2F8, EBP, EIF2S1, EIF2S2, EIF3B, EIF4G1, EIF5A, ELOC, ENO1, ESCO2, ESPL1, ETF1, ETFA, EXO1, FANCI, FARSA, FBL, FEN1, FN1, FUOM, GATM, GCDH, GINS2, GINS3, GMNN, GNAZ, GNL2, GNL3, GPATCH4, GPI, GTPBP4, GTSE1, H1-4, H1-5, H2AC13, H2AC14, H2AC25, H2AC4, H2AC7, H2AC8, H2AX, H2AZ1, H2BC12L, H2BC14, H2BC5, H2BC9, H3C1, H4C11, H4C9, HASPIN, HBA1, HDGF, HELLS, HJURP, HMGA1, HMGB1, HMGB2, HMGB3, HMMR, HSP90AA1, HSP90B1, HSPA8, HSPA9, HSPD1, HSPE1, HSPH1, IFI27L2, IFRD2, IGF2BP3, ILF3, IMPDH2, ISY1, IZUMO1, KARS1, KHSRP, KIF11, KIF14, KIF18B, KIF20A, KIF23, KIF2C, KIFC1, KLF9, KNL1, KNSTRN, KNTC1, KPNA2, KPNB1, LDHA, LMNB1, LRRC41, LSM3, LYAR, MACIR, MAD2L1, MAT2A, MATR3, MCM10, MCM2, MCM3, MCM4, MCM6, MCM8, MELK, METTL1, METTL26, MFSD12, MIS18A, MKI67, MLLT1, MND1, MRGBP, MRPL12, MRPL3, MRPL47, MRPL51, MRPL52, MRPS18A, MRPS25, MRPS35, MRRF, MRTO4, MTFP1, MTHFD1, MTHFD2, MVK, MYBL2, NAPSA, NASP, NAT10, NCAPG, NCAPG2, NCAPH, NDC80, NDUFA12, NDUFAB1, NDUFB3, NDUFS6, NEK2, NIFK, NIPA2, NKX6-2, NLN, NLRP12, NME1, NOLC1, NOP10, NOP2, NOP56, NPM3, NSUN2, NTMT1, NUCLEOLIN, NUDC, NUDT5, NUF2, NUSAP1, ODC1, OPLAH, ORC6, PA2G4, PAICS, PAQR4, PARPBP, PBK, PCLAF, PCNA, PDCD11, PDCD5, PEG10, PES1, PFAS, PGAM1, PGP, PI4K2B, PKMYT1, PLK4, PLPPR3, PMAIP1, PMM2, PMVK, POC1A, POLD2, POLQ, POLR1C, POLR2D, POLR3G, POP7, POU2F2, PPA1, PPAN, PPAT, PPIE, PPP2CB, PPP2R5A, PRC1, PRDM8, PRDX6, PRR11, PSAT1, PSMA1, PSMA4, PSMA5, PSMA6, PSMD1, PSMD13, PSMD14, PSMD3, PSMD8, PSME3, PSMG1, PTBP1, PTMA, PTRHD1, PTTG1, PUM3, RAD18, RAD51, RANBP1, RCC1, RCCD1, RECQL4, RECQL5, RFC3, RFC4, RNASEH2C, RNF126, RPAIN, RPIA, RPL39L, RRM1, RRM2, RRP12, RRP7A, RRS1, RTRAF, RUMY2, SAC3D1, SACK1D, SAE1, SEPHS1, SERBP1, SET, SFPQ, SGO2, SHMT2, SKA3, SLC25A19, SLC25A4, SLC29A1, SLC29A2, SLC38A5, SLC7A1, SLC7A5, SMC2, SNRNP25, SNRPD1, SNRPD2, SNRPE, SNRPF, SNRPG, SOCS3, SPC24, SPC25, SRPK1, SRSF2, SSRP1, ST6GALNAC4, STC2, STIP1, STMN1, SUMO2, SYNCRIP, TCF3, TCOF1, TERT, TEX30, TFDP1, TFRC, TICRR, TIMELESS, TIMM13, TIMM50, TIMM8A, TIPIN, TMEM38A, TMEM97, TOMM40, TOMM5, TOP2A, TPX2, TRAP1, TREX2, TRIM28, TRIP13, TRMT6, TRMU, TROAP, TRPM4, TSLIG3A, TSNAX, TSR3, TUBA1B, TUBB, TUBB4B, TUBG1, TYMS, U2SURP, UBALD2, UBE2C, UBE2N, UBE2S, UBE2T, UHRF1, UNG, UTP11, UTP4, VDAC1, VRK1, WDHD1, WDR12, WDR76, WDR83, WNT6, XRCC5, YBX1, YME1L1, YWHAG, YY1, ZBTB17, ZNF511, ZNF593, ZNHIT2, ZNRD2, ZPR1, ZWILCH, ZWINT

Column: 41467_2019_12713_MOESM6_ESM.xlsx-flat_sets_of_top_genes-Unnamed_35
Caption: GE dataset of human DLBCL samples available at time of this analysis with 498 patients**3**  Supplementary Data 3
Genes (296): AAK1, AASS, ABCC3, ABI2, ACTR3, ACVR2A, ADAM28, ADARB1, ADCY7, ADD3, ADRA2A, AK9, ALK, AMOTL2, AMY1A, ANK3, ANKRD29, ANKRD44, APPL2, AQP1, ARB2A, ARL4C, ARL6IP5, ASAP1, ATG14, ATM, ATP8A1, ATXN1, BAZ2B, BCL11B, BLTP1, BPTF, BTG1, BTN3A1, C1RL, C1orf56, C7, CALCOCO1, CARF, CCDC7, CCDC92, CCL21, CCNG2, CD1E, CD2, CD28, CD3D, CD3G, CD40LG, CD6, CD96, CELF2, CFLAR, CHIC1, CHIC2, CHRDL1, CIITA, CLDND1, CLEC2D, CLK1, CLK4, CLU, COA1, CREBRF, CRIM1, CRY1, CSNK1A1, CTLA4, CXCL12, CXCL14, CYLD, DDHD2, DGKA, DYRK2, EGFR, EIF4E3, ERP27, ESYT2, EVI2B, EYS, FAM13A, FBXL5, FDCSP, FGFR1OP2, FMNL3, FMO5, FYB1, FYN, GALNT11, GATA3, GIMAP1, GIMAP2, GIMAP5, GLIPR1, GNAL, GPR174, GPRASP1, GPRC5B, GUCY1A1, H3-3A, HBP1, HERC3, HGSNAT, HIPK3, HLA-DPB1, HLA-E, HS3ST3A1, HS3ST3B1, HVCN1, ICOS, IFT38, IGFBP7, IL6ST, INO80D, INPP4B, IRF2BP2, IRS2, ITGA4, ITGA6, ITK, ITM2A, ITM2B, ITSN2, JMJD1C, KDM7A, KIAA1671, KLF12, KLF7, KLHDC1, KLHL24, KLHL5, KMT2C, KMT2E, KRCC1, LCP2, LDLRAD4, LIFR, LIX1L, LPAR1, LPAR6, LRATD2, LTBP2, LYPLAL1, MAF, MALT1, MAN1A2, MAN1C1, MAN2B2, MAP4K3, MAP4K4, MBNL1, MBNL2, MCC, MEGF6, MFAP4, MFSD8, MGAT4A, MIA3, MKRN1, MXD1, MYLK, N4BP2L2, NBPF1, NCOR1, NCOR2, NFIA, NFIB, NOL4L, NR2F2, NR3C1, NUMB, OGA, OSMR, PAPOLA, PAQR8, PARVG, PBX1, PBXIP1, PCMTD1, PCYOX1, PDE3B, PDE4DIP, PDE7A, PIGL, PIK3IP1, PIKFYVE, PLEKHA1, PLSCR4, PNISR, PNRC1, PRELP, PRKACB, PRKCH, PRMT2, PSMA3, PTPRC, RAB27A, RBMS1, RBMS3, RCAN3, RECK, RETREG1, RGPD5, RGS5, RICTOR, RNASE4, RNF146, RNPC3, RORA, RPL27A, RPL31, RSRP1, RTN1, SARAF, SATB1, SCAF11, SCML4, SELENOP, SERINC1, SESN3, SH2D1A, SH3BP2, SH3GLB1, SH3KBP1, SH3YL1, SIRPG, SKP1, SLC24A1, SLC25A45, SLFN5, SMURF2, SNRK, SNX1, SOD3, SPOCK2, ST8SIA1, STAT4, STK17A, STK17B, SUSD5, SYNE1, SYNPO2, TBC1D4, TC2N, TCP11L2, THEMIS, TIA1, TIAM2, TM9SF3, TMEM106B, TMT1A, TNFRSF25, TNRC6B, TP53INP1, TRAF3IP3, TRAF5, TRAT1, TRIM38, TRIM73, TSC22D3, TSPAN3, TSPAN7, TSPYL1, TTC14, TULP4, TXNIP, UBASH3A, UBE2H, USP33, USP34, UTRN, VAMP4, VSIR, WASHC4, YPEL2, YPEL5, ZBTB20, ZBTB4, ZC3H6, ZFP36L1, ZFP36L2, ZFPM2, ZKSCAN1, ZMAT1, ZMYND11, ZNF197, ZNF25, ZNF302, ZNF33A, ZNF362, ZNF540, ZNF573, ZNF652, ZNF655, ZNF862, ZXDC
